Paper: PMC5960425
Gene lists read by software from the paper's tables and supplementary files (Rummagene). Names were converted to human gene symbols, whatever the organism studied; row order is not kept.

Column: v1.xml-Table_1-Defective_gene
Genes (133): DPM3 POMGNT2 ALG11 PGAP1 TRAPPC11 SLC39A8 PIGM B4GALNT1 TRIP11 PIGG COG8 PIGN SEC24D PIGT SRD5A3 ALG8 PMM2 LFNG PIGY SAR1B PRKCSH SLC35A3 COPA ATP6V1A PGAP2 GNE B4GALT1 VMA22 SLC35A2 B3GAT3 CAD RFT1 VMA12 CANT1 PGM1 A4GALT PIGC ST3GAL5 GPAA1 GMPPB COG7 ARCN1 ALG13 OGT SEC23A ALG12 COG1 STT3B PIGW B3GALNT2 ALG14 COG5 DOLK PIGQ C1GALT1C1 TRAPPC12 SLC35A1 EXT2 XYLT1 COG4 POFUT1 CHST6 ATP6AP1 DSE PIGV CSGALNACT1 CHSY1 ATP6V1E1 GMPPA G6PC3 TUSC3 COG2 CHST3 RXYLT1 ALG1 COPB2 EXTL3 PIGA TRAPPC2 PGAP3 ATP6AP2 LARGE1 POMT2 GFPT1 ALG9 B3GALT6 MPI DPAGT1 POGLUT1 MGAT2 PGM3 PIGL NUS1 POMK B4GAT1 PIGO XYLT2 TMEM165 CHST14 FKTN MPDU1 VMA21 FKRP DHDDS POMGNT1 ALG2 PIGP CRPPA B3GLCT MOGS DPM2 ATP6V0A2 EXT1 ALG6 DDOST EOGT SLC35C1 B4GALT7 ALG3 GALNT3 GANAB SLC35D1 SSR4 SEC23B TRAPPC9 ST3GAL3 NANS TGDS POMT1 COG6 STT3A MAN1B1 DPM1
